Gene lists read by software from the paper's tables and supplementary files (Rummagene). Names were converted to human gene symbols, whatever the organism studied; row order is not kept.

Genes (8): MYH14, PAX7, FGFR4, MYOD1, MYOG, AKT2, MYF5, MKNK2
Column: ACEL-17-na-s006.docx-0-Antigen
Caption: 4°C overnight. The primary antibodies for immunofluorescence staining are shown in Supporting Information Table **S1**  Click here for additional data file

Paper: PMC6052404
